Source: Rummagene, which extracts columns of genes from supplementary tables. Genes are given as human symbols even where the study used another organism, and not in the table's order.

Genes (1029): REL, TRIP10, CD70, C12orf75, VASH1, LY96, WFDC2, SERPINA12, POU2F2, TM4SF19, GBP4, IRF8, TXN2, SLC7A8, FCGR2A, PPP1R14B, ETV6, SPI1, ATOX1, FOLR2, APP, EZR, H4C8, HOATZ, ZBBX, LAMP3, RHOB, CTNNB1, ATF5, CHST7, KLF2, SLC2A6, FKBP11, TNFAIP3, PTPRCAP, CD59, PTPRE, CREM, CD55, TNFRSF13C, SERPING1, NCCRP1, RMDN3, SERPINB2, KLF6, RIPOR2, LHFPL2, MRC1, GRINA, ANXA11, TNFRSF9, CCR1, IGLL5, WEE1, CXCL11, EGR1, PRDX2, METRNL, IFITM3, TPM4, TXNRD1, TK1, ALOX5, LTA, ASGR1, PFKFB3, ID3, AFF3, ADAMTSL4, MPP1, GMPR, CD19, PHACTR1, MFSD1, FADS1, IL22RA2, CSF2RA, FCGBP, CIMAP3, GPR34, EMP3, IFIT3, BEX3, P2RY13, HAPLN3, CALCRL, CYB5D2, LYN, FPR2, SAXO2, CDK1, MYADM, PILRA, CCL14, COXFA4L3, ADTRP, CLEC4C, CRYAB, DSE, SLC15A3, TNFRSF11A, NR4A2, ACOT7, MDK, CTSH, CD68, OLFML3, CXCL10, KMO, C1QC, MMP14, ZBTB32, TGM2, TNFSF18, CRTAM, MT1H, DNAAF3, CXCR3, LST1, BASP1, MGLL, HPGDS, GNG2, NPC2, HAVCR2, SMIM5, ASAH1, DUSP12, MTUS1, DRC3, ADGRE2, POU2AF1, HLA-DPB1, CTSW, MAP1A, TREM1, LRP1, MNDA, SQSTM1, TSPO, CLDND1, CPNE5, CD96, SCNN1A, STXBP2, SCGB3A1, FCRL6, C3, KIF23, PLPP3, ELL2, EVI2B, DAB2, HESX1, CCL7, CCL5, LAG3, KLF10, CD74, HSPA6, MPEG1, FABP4, MS4A6A, CD3D, DMXL2, IL18, HLA-DRA, VMO1, IGFBP4, ALDH1A1, MAP3K7CL, HLA-DRB5, CYRIA, MAP3K8, TUBA1A, TNFSF13, CD4, AQP5, PSAP, IFNGR2, ITM2C, VWA5A, BANK1, SLPI, TNNI2, RNF130, BCL3, CCL3L1, TRAF1, CD14, FCRL2, ABHD5, CKB, SLCO2B1, B4GALT1, TNFSF13B, HCST, CCL8, CCL18, CCNB1, PROK2, RSPH1, SDCBP2, LILRA4, CFP, RNASE6, TMEM176A, LILRB3, CTSA, IFIT2, NFKBIA, CLEC4E, GNS, LRRK1, RASSF4, CEP126, HMGB2, TPX2, SYNE2, SERPINH1, ITGA2B, B4GALT5, SIGLEC1, CD180, XBP1, S100A11, HSPA1B, LACTB2, GEM, S100A12, TCEAL9, SLC8A1, TOB1, RASGEF1B, SLAMF8, SUSD1, SLC25A37, TNFRSF13B, CD40, LCN2, SPHK1, GRAMD2B, FMNL2, EPHA2, SPRR3, HMGCS1, GBP1, CALHM6, HPGD, TNFRSF17, HSP90B1, TBL1XR1, ITGAM, CTSD, DNAJA4, H2BC11, PLCG2, JUN, LRRC46, PTP4A3, RETN, IL32, AKT1S1, FCGR2B, MITF, HES1, ECRG4, MYC, MREG, ZNF385A, HIF1A, BHLHE40, PIM2, CALR, PLPP2, CENPA, AKR1B10, NUCB2, CDKN3, CEBPD, FXYD6, NAPSA, LACTB, PMP22, TLR2, RGS1, EBI3, TP53INP2, CSF1R, TUBB2A, GIMAP7, MNS1, SNAI1, TIMP2, FCRL5, ANKRD37, SLC31A2, MEF2C, S100A10, ADAMDEC1, LAMP1, SRGN, FABP3, CCL21, HERPUD1, ABLIM1, JAKMIP2, PTGIR, SCD, MS4A1, IER3, SDCBP, GPAT3, CD72, C11orf97, PLXDC2, HCAR3, TUBA1B, BCL6, ERN1, IL3RA, SLC25A23, ABCB1, CST3, CCRL2, GADD45G, HPSE, DDIT4, VPREB3, MMP9, IFI27, PAX5, GPCPD1, CD80, SHANK3, DUSP2, MMP19, TSPAN31, ITGAX, DUSP5, TSPAN3, FBP1, AURKA, SLC15A4, MUC4, CKLF, KCTD12, ANKRD22, H1-10, PPARG, TMEM51, CMKLR1, ACP5, MARCO, BCAT1, HBB, DNAJB4, MYBL2, ENTPD1, SMIM3, XCL2, BTLA, F3, ATP13A3, NEXN, FTL, SELL, CRIP1, GRN, ELF3, KLF4, TYROBP, EGR2, FKBP4, CFAP141, ZEB2, FGR, CD86, FOXJ1, CTSB, TSPYL2, H1-2, SESN3, PKIB, SELENOP, B3GNT5, TNFSF10, TUBB, SMIM31, MT1G, ACTG1, HS3ST1, HLA-DMA, EMP1, ABCG1, HNMT, CLEC5A, RSAD2, IL1R2, S100A8, TACSTD2, BLVRB, FCGR3B, IL2RB, RHEX, HES4, JUNB, BHLHE41, HSPA1A, CCR6, IGFBP7, CYB5A, CDKN2B, GZMK, RBP4, PDCD4, CCL4L2, CD38, GBP5, F13A1, ABI3, OASL, CCL4, JUND, DUSP21, ZFAND2A, NAV1, SMIM14, ALCAM, CADM1, NDRG2, TENT5C, SLA2, H2AC6, UBE2C, RAB11FIP1, HLA-DRB1, PI3, CEACAM1, FCER2, ARL4C, PPA1, TRAF4, CD300E, STAP1, BLK, DUSP14, IGSF6, SLC16A10, HLA-DQA2, H2AZ1, FOSL2, TMC4, CD163, SPP1, CSTA, ASB2, TNFRSF4, TCN2, INHBA, FOS, CD52, RAB7B, NKG7, ZFP36L1, SLC7A7, CDT1, PTGS1, IKZF3, SLAMF7, CD27, IFI30, S100A6, LIMD2, MSMB, SPACA9, PKIG, NINJ1, CX3CR1, CAPG, HLX, SOX4, FCMR, HSPH1, GLA, EREG, AKR1B1, CA2, ACP2, HSPE1, H2AC25, PASK, RALA, HERC5, FCGRT, CXCR4, BATF, CLIC3, DNAJB11, PLIN2, CMPK2, LY86, RGS11, UBD, CFAP90, FCGR1A, CD83, RAB13, CXCL9, IL1B, TMIGD2, CD300A, KLF5, FLT3LG, GPNMB, GRHL1, VAMP5, AFDN, IL6, VMP1, IER5, TYMS, CTSZ, VCAN, TENT5A, ATF3, H4C3, NFKB1, SOCS3, SIGLEC11, SCPEP1, BRI3, RAB42, CCDC170, SDC2, HLA-DQA1, TMEM176B, TNFAIP6, SYTL1, CARHSP1, TSPAN13, TAF4B, OTOF, PLAUR, FCER1G, SECTM1, ATP1B1, SERPINA1, IL4I1, RBM47, LGALS2, C1QB, APOE, SLC7A5, IL7R, GZMB, MGST1, PMAIP1, IL1RN, GPR137B, CCR2, MX1, POLR3G, CDC42EP2, SEC11C, BCL2L14, SPON2, IDO1, DUSP6, EGR3, CD9, LILRB1, BCL2A1, PRDX4, CREG1, EMILIN2, BTG1, RAC2, CXCL2, SERPINF1, CXCL17, OTUD1, SMPDL3A, VEGFA, CD300C, NUF2, CD7, TMIGD3, LGMN, CYBB, PSMF1, FOSB, SPINT1, NUSAP1, ARID5B, ST14, CCL2, LY9, ACTB, PHGDH, CST7, UGCG, NFKBID, DUT, SIT1, TESPA1, LBH, CFD, MDM2, RRAD, B3GNT7, CCL13, SIGLEC12, BCL2L11, HBA2, PARD6B, MT-CO1, TFPI, P2RX7, PECAM1, BCL11A, THBS1, PNOC, TNFAIP2, FLT3, CD1E, GM2A, FCRL3, MFSD11, MARCKS, RGS18, TGFBI, SCT, FXYD3, PTMS, CLEC4F, CEBPB, LILRB4, PDE4B, CLEC2D, SERPINB3, TAGLN, PLD4, SDS, PRDM11, MT1E, DNAAF1, VAT1, TYMP, SPINT2, CD22, HOPX, LYZ, CPVL, NAMPT, ACSL1, RNASE1, GSTP1, APLP2, FZD3, NMB, RHOBTB3, LGALS3BP, JUP, ADAM19, HSPA5, AKR1C1, FILIP1L, CSF2RB, AIF1, BPIFA1, SDC4, CCL22, GADD45B, IL2RA, SERPINB9, CCR7, NABP1, PLBD1, ITM2A, C1QA, RAB31, ANPEP, ALOX5AP, NECTIN2, ITGA4, BTG2, SLC27A2, TUBB1, C2, RHAG, FRMD4B, ZFP36L2, PRRG4, HBEGF, HSPB1, MLF1, H1-4, P2RY6, SKAP1, NRP2, LTB, KYNU, APOC1, LIPA, PGD, NT5E, SERPINA11, APOC2, STAB1, CD36, HLA-DMB, HSD3B7, SOCS1, C1orf54, CD207, GCSAM, IFT25, AGRP, GPR183, CAPS, SNX10, FYN, DEFB1, P2RY14, HEXB, FTH1, AQP9, PRDX1, CENPM, HLA-DPA1, RNASE2, PRPF40A, IFIT1, ICAM1, IRF4, NQO1, CCL19, NGFR, CD40LG, DSG2, PDLIM1, ZNF331, TCL1A, ANXA1, CDKN1C, CXCL16, FGD2, CD274, TUBB4B, STMN1, H1-0, THBD, CCND1, SAT1, ICAM4, LILRB2, CD79B, SLC1A3, PRDM1, SASH1, SMPD3, CD24, FGL2, FLNB, FPR1, CTSL, ATP6V0C, GCH1, PTGDS, CTLA4, CTSV, GPX4, EGLN3, ENPP2, ADAM28, RGS21, CRIP2, TSC22D1, CD81, SPIB, OGFRL1, GZMA, BATF2, NPC1, MT1X, FCN1, PIM1, MARCKSL1, AREG, NIBAN3, NBEA, DERL3, CLSPN, LRP11, LMNA, ZFP36, ADM, MAFF, DSTN, TNFSF4, GSN, NEURL3, SIGLEC6, CREB5, SYNGR2, BACE2, FAM20A, DNAJC5B, CD1C, CCR5, SLC39A8, ALDH2, FNIP2, CSTB, RBKS, CTSC, MAFB, CD69, MSMO1, TNFRSF12A, KDM6B, SDC3, EPAS1, LPAR6, HSP90AA1, DNASE1L3, ANXA2, BAG3, KIFC1, SMC4, MMP12, TNFRSF18, FABP5, MT2A, SAMSN1, OSCAR, CLEC7A, TNF, KLRB1, GCHFR, PELI1, SLC5A3, APOBEC3A, ABCA1, GDF15, DUSP11, MYOF, S100A4, MSR1, FDX1, NFKBIZ, BIRC3, H1-5, TVP23A, BATF3, OLFML2B, LTC4S, SGK1, CD276, PALLD, WARS1, IKZF2, LYAR, PLA2G2D, NCOR2, RRBP1, PPP1R15A, NDFIP2, S100B, TREM2, LRRC26, CXCL8, DNAJB1, LAD1, CITED2, PPP1R14A, FPR3, RPS27L, PTTG1, CD84, CLDN7, A2M, GNLY, CCND2, LDHB, FCRL4, ISG15, PROCR, PLA2G7, ODF2L, DUSP4, VIM, PPIF, H1-3, CKS2, PLAAT4, CD93, C5AR1, GPR25, TASL, ETS2, MFSD12, LAT, TGM1, NLRP3, ID2, FSCN1, TSPAN4, AXL, TXN, RORA, SLC2A3, SOAT1, CDCA3, MGST3, ANXA2R, PTPN22, BPIFB1, FCRLA, HLA-DQB2, COBL, TIMP1, GSTO1, VSIG4, TTYH3, PLAC8, PLEK, PLTP, CDKN1A, LGALS3, SPOCK2, TCEA3, TLR7, TBC1D4, S1PR1, ACE, NR4A3, CBLB, CD82, LILRA5, RGS12, SMIM22, NR1H3, TTYH2, PLAU, MS4A7, GPR157, RRM2, NCF2, RASD1, IER2, ADAP2, CORO1A, GLUL, CD2, CES1, TUBA1C, NR4A1, AMOTL2, MZB1, TUBB2B, SOD2, FCGR3A, SPMIP6, RNF144B, TRIB3, PIM3, HSPD1, TMEM106C, CD3E, DUSP1, DRAM1, RGS2, MXD1, ABCC3, CD63, RGCC, SCIMP, LGALS12, CDH1, JCHAIN, TCF4, ISG20, H2BC21, CTSS, VPS37B, MS4A4A, GLRX, PPDPF, NRP1, NCF1, RPSA, IFI6, CHMP1B, CD3G, HVCN1, SMIM32, SLAMF1, LGALS1, CLEC10A, EPB41L3, SQLE, H2AC19, ETS1, NUPR1, LAIR1, CD79A, NIBAN2, IL27, OLR1, CCDC88A, G0S2, HLA-DQB1, PLD3, LTA4H, PDE4DIP, FFAR2, NCEH1, C1orf162, CD1B, FN1, EVL, CLEC4A, PTGS2, CRLF2, CCL17, TEKT1, TSC22D3
Column: thnov12p4606s2.xlsx-Table_S13-Table_S13_Differential_gene_expression_analyses_of_all_DC_subclusters_in_publicly_available_scRNA-seq_datasets
Caption: Supplementary table  Click here for additional data file

Paper: PMC9254255
